Paper: PMC12050210
Source: Rummagene, which extracts columns of genes from supplementary tables. Genes are given as human symbols even where the study used another organism, and not in the table's order.

Column: nss-17-689.nxml-Table_1-Prioritized_Genes
Genes (7): CXCR4, FTO, GAPVD1, OLFM4, PRUNE2, RCC1L, ZFP64
